Source: Rummagene, which extracts columns of genes from supplementary tables. Genes are given as human symbols even where the study used another organism, and not in the table's order.

Genes (9): CSF3 CXCL8 FGF7 FLT1 HGF KDR VEGFA VEGFC VEGFD
Column: v1.xml-Table_2-Unnamed_0

Paper: PMC4154862
